Paper: PMC7824233
Gene lists read by software from the paper's tables and supplementary files (Rummagene). Names were converted to human gene symbols, whatever the organism studied; row order is not kept.

Column: jpm-11-00015.nxml--Tissue_Remodeling
Caption: with both each other and with other miRNAs, as shown in Figure 3 and **Table 3**  Top ranked genes and miRNAs found in the network analysisTOP GenesCCND1CDKN1AAPPBACH1ATP2A2ATP2B1ACTBACVR1BSERPINA1CDK6PARP1
Genes (20): APP, ARHGAP5, ATP2B1, BMPR2, BTG2, CALM1, CCND1, CDKN1A, E2F1, EIF4G2, ELK4, GABBR1, MAP3K2, MAPK1, MDM2, PMAIP1, SESN3, SSX2IP, TNFRSF10B, VEGFA

Column: jpm-11-00015.nxml--Regulation_of_Coagulation
Genes (20): AGO3, APP, ARHGAP5, ATP2B1, BMPR2, BTG2, CCND1, CDKN1A, CLTC, E2F1, EIF4G2, FRS2, GABBR1, MAPK1, MDM2, PELI1, PMAIP1, TNRC6A, TNRC6B, TXNIP

Column: jpm-11-00015.nxml--Unnamed_4
Genes (11): ACTB, ACVR1B, APP, ATP2A2, ATP2B1, BACH1, CCND1, CDK6, CDKN1A, PARP1, SERPINA1
